Paper: PMC12785029
Gene lists read by software from the paper's tables and supplementary files (Rummagene). Names were converted to human gene symbols, whatever the organism studied; row order is not kept.

Column: cancers-18-00026.nxml-Table_1-Protein_Name
Genes (7): ASCL1 CHGA DLL3 EPHA3 EZH2 POU3F2 SYP
